Gene lists read by software from the paper's tables and supplementary files (Rummagene). Names were converted to human gene symbols, whatever the organism studied; row order is not kept.

Genes (11): WNT16 COL2A1 COL9A2 CDC42 CTNNB1 WNT5A NKD1 LEF1 COL9A1 COL9A3 WNT10A
Column: pone.0190933.s001.doc-0-Gene
Caption: were selected for quantitative polymerase chain reaction (qPCR) validation. Primer information is shown in **S1 File**  List of primers used in the qPCR analysis.(DOC)  Click here for additional data file

Paper: PMC5774689
